Paper: PMC7310915
Source: Rummagene, which extracts columns of genes from supplementary tables. Genes are given as human symbols even where the study used another organism, and not in the table's order.

Column: NIHMS1589946-supplement-8.xlsx-Primer_sequences-Primers_sequences_for_plasma_membrane_amino-acid_transporters_assessed
Caption: and synthesized by Sigma-Aldrich. We targeted known amino-acid transporters on the plasma membrane (see **Table S2**)
Genes (39): SLC7A10 SLC43A1 SLC38A2 SLC3A1 SLC1A6 SLC7A13 SLC7A1 SLC1A3 SLC38A4 SLC38A5 SLC38A11 SLC43A3 SLC38A7 SLC38A8 SLC38A1 SLC1A7 SLC36A4 SLC7A5 SLC38A3 SLC43A2 SLC36A1 SLC1A4 SLC1A5 SLC3A2 SLC38A6 SLC38A10 SLC7A6 SLC7A9 SLC7A8 SLC36A3 SLC7A7 SLC1A2 SLC7A2 SLC7A3 SLC7A11 SLC7A4 SLC32A1 SLC36A2 SLC1A1
